Paper: PMC11647141 (part 2 of 2)
Gene lists read by software from the paper's tables and supplementary files (Rummagene). Names were converted to human gene symbols, whatever the organism studied; row order is not kept.

Column: mmc9.xlsx-Table_S8B-Unnamed_4
Genes (259): ADORA2B, ANGPTL4, ANKHD1, ANKHD1-EIF4EBP3, ANXA5, APIP, ARHGDIB, ARID5B, ASIC1, ASNS, ATP5F1A, ATP5F1B, ATP5F1D, ATP5MC3, ATP5PO, BCAT1, BCL6, BCO2, BIN1, BLVRB, BUD23, C1GALT1, C1QBP, CBR3, CCL20, CCL8, CCND1, CCND3, CCS, CCT5, CD109, CD14, CD44, CEACAM1, CEACAM3, CEACAM5, CEACAM6, CEACAM7, CEACAM8, CEBPD, CFB, CHCHD10, CISD1, CISD3, COX5A, COX5B, CSF3, DBI, DBNDD2, DCTPP1, DEPP1, DHCR24, DKC1, DLK2, DNMT1, DTYMK, EEF1B2, EEF1G, EGLN3, EHF, EIF3E, EIF3I, EIF4B, EIF4EBP1, ELOVL5, EMP3, ENO1, EPAS1, EREG, ETV1, EVA1C, EXOSC4, EXOSC5, EZR, FAM107B, FKBP11, FKBP4, FRMD4B, G3BP1, GALK1, GAPDH, GCHFR, GDE1, GFUS, GLRX, GLUL, GMNN, GMPS, GPATCH4, GSTM4, H2AZ1, HADHA, HDDC2, HELLS, HERPUD1, HINT1, HSD17B2, HSP90AB1, HSPE1-MOB4, IAH1, IER3, IFNGR2, IFRD2, KARS1, KAZN, KCNE3, KLF4, KLF5, KLF9, KRT4, LDHA, LGALS3, LRATD1, LTB, LY96, MDH1, MICOS13, MIF, MOB4, MPST, MRPL22, MRPL51, MRPS25, MSLN, MYC, NACA, NAMPT, NCOA7, NDUFAF3, NDUFB10, NDUFB8, NDUFC2, NDUFC2-KCTD14, NFIA, NFKBIZ, NHERF1, NIFK, NKX2-1, NME1, NOP16, NOP53, NPM1, NPM3, NQO2, NXT1, OSBPL8, PANK4, PDE4B, PDLIM1, PGAM1, PHGDH, PITX1, PLAC8, PLEK2, PLEKHS1, PNP, PNRC1, POLR1F, POLR1H, POLR2H, PPA1, PRDX2, PRDX6, PRMT1, PRNP, PRXL2A, PSG1, PSG11, PSG2, PSG3, PSG4, PSG5, PSG6, PSG7, PSG8, PSG9, PSIP1, PSMG1, PTRH1, RAB34, RAB3D, RACK1, RASSF9, RFK, RND3, RNF125, RPL11, RPL18, RPL18A, RPL22, RPL22L1, RPL23, RPL24, RPL26, RPL27, RPL29, RPL3, RPL32, RPL35, RPL35A, RPL4, RPL8, RPLP1, RPS11, RPS14, RPS15A, RPS16, RPS20, RPS23, RPS3A, RPS4X, RPS9, RSL1D1, RSPH4A, RWDD1, S100A9, SCNN1A, SERBP1, SERPINB6, SERPINE2, SGK1, SIGMAR1, SIX1, SLC29A1, SLC35F2, SLC38A1, SLC39A8, SLC5A10, SNRPD1, SNX5, SOD1, SOD2, SORD, SQOR, SRM, SSB, SUCLG1, SURF1, TCAF1, TCF4, TKT, TMPRSS11A, TMPRSS4, TOMM40, TOMM7, TPI1, TPT1, TRIB1, TSPAN1, TSPAN8, TSPO, TSR3, TXNIP, UBA52, UCP2, VAV3, VDAC2, ZFP36L2, ZNF750

Column: mmc9.xlsx-Table_S8B-Unnamed_6
Genes (208): ADORA2B, ANGPTL4, ANKHD1, ANXA5, APIP, ARHGDIB, ARID5B, ASIC1, ASNS, ATP5F1A, ATP5F1D, ATP5MC3, ATP5PO, BCAT1, BCL6, BCO2, BIN1, BLVRB, BUD23, C1QBP, CBR3, CCL8, CCND1, CCND3, CCS, CCT5, CD109, CD14, CD44, CEBPD, CISD3, COX5A, COX5B, CSF3, DBI, DBNDD2, DCTPP1, DEPP1, DKC1, DLK2, DNMT1, DTYMK, EEF1G, EGLN3, EHF, EIF3E, EIF4B, EIF4EBP1, ELOVL5, EMP3, ENO1, EPAS1, EREG, ETV1, EVA1C, EXOSC4, EXOSC5, EZR, FKBP4, FRMD4B, G3BP1, GALK1, GAPDH, GDE1, GFUS, GLUL, GMNN, GMPS, GPATCH4, H2AZ1, HADHA, HDDC2, HELLS, HERPUD1, HINT1, HPS5, HSD17B2, HSP90AB1, IAH1, IER3, IFNGR2, IFRD2, KARS1, KAZN, KCNE3, KLF4, KLF5, KLF9, KRT4, LGALS3, LRATD1, LY96, MDH1, MICOS13, MIF, MOB4, MPST, MRPL22, MRPL51, MRPS25, MYC, NAMPT, NCOA7, NDUFAF3, NDUFB10, NDUFB8, NDUFC2, NFIA, NFKBIZ, NHERF1, NIFK, NKX2-1, NME1, NOP53, NPM1, NPM3, NQO2, NXT1, OSBPL8, PANK4, PDE4B, PDLIM1, PGAM1, PHGDH, PITX1, PLEK2, PLEKHS1, PNP, PNRC1, POLR1F, POLR1H, POLR2H, PPA1, PRDX2, PRDX6, PRMT1, PRNP, PRXL2A, PSIP1, PTRH1, RAB34, RAB3D, RACK1, RASSF9, RFK, RND3, RNF125, RPL11, RPL15, RPL23, RPL24, RPL26, RPL27, RPL3, RPL32, RPL35, RPL4, RPL5, RPL8, RPLP0, RPS11, RPS13, RPS15A, RPS16, RPS18, RPS20, RPS23, RPS9, RSL1D1, RSPH4A, RWDD1, SCNN1A, SERBP1, SERPINB6, SERPINE2, SGK1, SIGMAR1, SIX1, SLC29A1, SLC35F2, SLC39A8, SLC5A10, SNRPD1, SOD1, SOD2, SORD, SRM, SSB, SUCLG1, SURF1, TCAF1, TCF4, TKT, TMPRSS11A, TMPRSS4, TOMM40, TOMM7, TPI1, TPT1, TRIB1, TSPAN1, TSPO, TSR3, TXNIP, UCP2, VAV3, VDAC2, ZFP36L2

Column: mmc9.xlsx-Table_S8C-Unnamed_4
Genes (315): AAK1, ABCC5, ABHD14B, ACER2, ADGRF1, ADGRG1, ADM, AGPAT1, AGR2, AKAP11, ALAS1, ALCAM, ANXA10, AP1S1, AP1S3, AREG, ARHGAP29, ARHGAP5, ARL14, ARL4A, ARSJ, ATF3, ATOX1, ATP13A2, ATP1A1, ATP6V1F, ATP8B1, B2M, BCAS1, BGN, BHLHE40, BPIFB1, BTG1, BTG2, C19orf33, C1orf116, CAPN5, CCDC50, CCN1, CCNG2, CD46, CD9, CDH1, CDS1, CEP15, CFI, CHCHD7, CKMT1A, CKMT1B, CLDN4, CLDN7, CLIC1, CLMP, CORO2A, COXFA4, CPEB4, CPT1A, CRYL1, CTSS, CX3CL1, CYBA, CYP1B1, CYP4B1, DAB2, DBI, DDX60, DEPP1, DHRS1, DPP4, DUSP1, DUSP9, ECRG4, EGR1, EHF, ELF3, EMP1, EPCAM, EPHA4, ETFA, ETHE1, EXT1, FABP3, FABP5, FAM3D, FECH, FERMT1, FGFR3, FILIP1L, FLRT3, FOS, FOSB, FOXA2, FOXP1, FOXQ1, G0S2, GABARAPL1, GALNT12, GATA3, GCLM, GCOM1, GDPD2, GDPGP1, GKN1, GMDS, GNG11, GOLM2, GRB14, GSTM3, GSTO1, GUCA2A, HADH, HBEGF, HCLS1, HES1, HIPK2, HMGB2, HPGD, HS3ST1, HSPB1, ID1, ID2, ID3, IER2, IER3, IFI44, IFIT2, IFNGR1, IGF2BP3, IL10RB, IQGAP2, ISG15, ISG20, ISL1, ITM2B, ITPRID2, JDP2, JUN, JUNB, KITLG, KLF10, KLF5, KLF6, KRT16, KRT19, KRT8, KRTCAP3, LAD1, LGALS1, LIMK2, LMO4, LNPEP, LURAP1L, LY6E, LYPD6B, MACC1, MAL, MAPK3, MBIP, MEIS2, MFGE8, MGST1, MGST3, MKRN1, MMP13, MMP7, MRPL52, MT1A, MT1B, MT1F, MT1G, MT1H, MT1HL1, MT1M, MT1X, MUC1, MVB12A, MYZAP, NAALADL2, NAP1L1, NCOA4, NDUFC1, NEBL, NECTIN2, NEK10, NELL2, NFE2L1, NFIB, NFKBIA, NHERF2, NME2, NR5A2, NRIP1, NRN1, NT5C3A, OAS1, OCEL1, OCLN, OSGIN2, P4HA1, PADI1, PAM, PAX6, PCBD1, PDGFD, PDK4, PDLIM5, PELI1, PGCKA1, PLAAT3, PLAU, PLCD3, PLEC, PLIN2, PLIN3, POLR2J3, PPARG, PPBP, PPM1K, PPP2R1B, PPP2R3A, PPP2R5A, PPP3CA, PRSS23, PRXL2A, PSMA2, PSME1, PTBP3, PTGER4, PTGR1, PTN, PTPN13, PXDC1, RAB11FIP1, RAC2, RAP2B, RASSF4, RBM47, RDX, RESF1, RETREG1, RHBDL2, RHOB, RHOV, RNASE4, RNF19A, RPLP1, RSRP1, S100A6, SAMD9L, SAT1, SCP2, SDC1, SEMA4B, SERPINB5, SIDT1, SKIL, SLC12A2, SLC16A3, SLC25A13, SLC44A4, SMAD5, SMIM14, SNAPC5, SORBS2, SRC, ST6GALNAC4, STARD10, STIM2, STK24, STOM, STYK1, SUB1, SULT2B1, SYPL1, SYT16, SYTL2, TALDO1, TAOK3, TFF2, TFF3, TGM2, TIMP1, TIPARP, TKT, TM4SF1, TMBIM6, TMEM106B, TMEM14A, TMEM229A, TMEM40, TMEM92, TMEM97, TNS4, TRIM16, TSC22D1, TSPAN1, TTC22, UBE2L6, UGCG, UGGT1, UPK3BL1, UPK3BL2, UQCR10, UQCRQ, VAMP5, VCL, VMP1, VSIG10, VSIG2, YDJC, YOD1, YPEL3, ZFAND5, ZFP36, ZNF397

Column: mmc9.xlsx-Table_S8C-Unnamed_6
Genes (267): AAK1, ABCC5, ACER2, ADGRF1, ADGRG1, ADM, AGPAT1, AGR2, AKAP11, ALAS1, ALCAM, ANXA10, AP1S1, AP1S3, AREG, ARHGAP29, ARHGAP5, ARL14, ARL4A, ARSJ, ATF3, ATP13A2, ATP1A1, ATP6V1F, ATP8B1, B2M, BCAS1, BGN, BHLHE40, BPIFB1, BTG1, C1orf116, CAPN5, CCDC50, CCN1, CCNG2, CD9, CDH1, CDS1, CEP15, CLDN4, CLMP, CORO2A, COXFA4, CPEB4, CPT1A, CRYL1, CTSS, CYBA, CYP1B1, CYP4B1, DAB2, DBI, DDX60, DEPP1, DHCR24, DHRS1, DPP4, DUSP1, DUSP9, ECRG4, EGR1, EHF, ELF3, EMP1, EPCAM, EPHA4, ETFA, ETHE1, EXT1, FABP5, FECH, FERMT1, FGFR3, FILIP1L, FLRT3, FOS, FOSB, FOXA2, FOXQ1, FTL, G0S2, GABARAPL1, GALNT12, GATA3, GCLM, GDPD2, GKN1, GMDS, GOLM2, GRB14, GSTM3, HADH, HBEGF, HCLS1, HES1, HIPK2, HMGB2, HPGD, HS3ST1, HSPB1, ID1, ID2, ID3, IER3, IFI44, IFIT2, IFNGR1, IGF2BP3, IL10RB, IQGAP2, ISG15, ISG20, ISL1, ITM2B, ITPRID2, JDP2, JUNB, KITLG, KLF10, KLF5, KLF6, KRT8, KRTCAP3, LAD1, LGALS1, LIMK2, LNPEP, LURAP1L, LYPD6B, MACC1, MAL, MAPK3, MBIP, MEIS2, MFGE8, MGST1, MGST3, MKRN1, MMP13, MMP7, MRPL52, MVB12A, NAALADL2, NAP1L1, NCOA4, NEBL, NEK10, NELL2, NFE2L1, NFIB, NFKBIA, NHERF2, NME2, NR5A2, NRIP1, NRN1, NT5C3A, OAS1, OCEL1, OCLN, OSGIN2, P4HA1, PADI1, PAM, PAX6, PCBD1, PDGFD, PDK4, PDLIM5, PELI1, PGCKA1, PLAAT3, PLAU, PLCD3, PLEC, PLIN2, PLIN3, PPARG, PPBP, PPM1K, PPP2R1B, PPP2R3A, PPP2R5A, PPP3CA, PRSS23, PRXL2A, PSME1, PTBP3, PTGER4, PTGR1, PTN, PTPN13, RAC2, RAP2B, RASSF4, RBM47, RDX, RESF1, RETREG1, RHBDL2, RHOB, RHOV, RNASE4, RNF19A, RSRP1, S100A6, SAT1, SDC1, SEMA4B, SERPINB5, SIDT1, SKIL, SLC12A2, SLC16A3, SLC25A13, SLC44A4, SMAD5, SMIM14, SNAPC5, SORBS2, SRC, ST6GALNAC4, STARD10, STIM2, STK24, STOM, STYK1, SULT2B1, SYPL1, SYT16, TALDO1, TAOK3, TFF2, TFF3, TGM2, TIMP1, TIPARP, TKT, TM4SF1, TMBIM6, TMEM106B, TMEM14A, TMEM229A, TMEM40, TMEM92, TMEM97, TNS4, TRIM16, TSC22D1, TSPAN1, UBE2L6, UGCG, UGGT1, UQCR10, UQCRQ, VAMP5, VCL, VMP1, VSIG10, VSIG2, YDJC, YOD1, YPEL3, ZFAND5, ZFP36, ZNF397

Column: mmc9.xlsx-Table_S8D-Unnamed_4
Genes (207): ACTN1, ADORA2B, AGR2, AK4, AP2S1, ARL4C, ARPC2, B4GALT1, BCAT1, BCAT2, BCL7C, BOK, BRMS1, BSG, BTG1, BTG2, BZW2, C1QBP, C1orf35, CALR, CAPG, CARHSP1, CAV1, CCT4, CCT7, CD109, CD2BP2, CD44, CD70, CIAO2B, CLTB, COL17A1, CRTAP, DCTPP1, DDT, DDTL, DST, DTYMK, DUOX1, DUSP1, EEF1B2, EEF1D, EEF1G, EIF3F, EIF3G, EIF3I, EIF3L, EIF4A1, EIF4B, EIF4EBP1, EIF5A, EIF5AL1, EIF6, EMP1, EMP3, ENO1, ETS2, EXOSC5, FABP3, FABP5, FADS3, FERMT1, FIBP, FOSL1, FSCN1, FST, G3BP1, GAPDH, GNG11, GRSF1, GSTM4, GZMA, H2AZ1, H3-3A, HAS3, HMOX1, HSP90AB1, HSPB1, ID1, ID2, ID3, IER3, INKA1, ISG20, ITGA6, ITGB4, ITGB5, JUNB, KRT19, KRTCAP2, LDHA, MCM3, MCM4, MDH2, MFGE8, MIF, MMP13, MNDA, MRPS2, MRPS34, MT1A, MT1B, MT1F, MT1G, MT1H, MT1HL1, MT1M, MT1X, MVB12A, NACA, NDUFA11, NELL2, NFKBIA, NME1, NOP53, NPM3, NT5C, ODC1, PCNA, PDLIM1, PERP, PFDN5, PGAM1, PIK3R2, PKM, PLAU, PLEK2, PLP2, PNRC1, POLR2H, POLR2J3, PPIB, PRSS23, PRXL2A, PTRH1, RACK1, RANBP1, RAP2B, RGS12, RNASEH2C, RPL11, RPL18, RPL18A, RPL22, RPL22L1, RPL23, RPL24, RPL27, RPL29, RPL3, RPL32, RPL34, RPL35, RPL4, RPL8, RPLP2, RPS11, RPS14, RPS15A, RPS16, RPS20, RPS23, RPS4X, RPS9, RRM2, RSL1D1, S100A2, S100A9, SCN4B, SERPINB5, SERPINB6, SF3B5, SFN, SH3BP1, SIRPA, SIRPB1, SIRPG, SLC29A1, SLC2A1, SLC3A2, SNRPD2, SNRPG, SQOR, SRSF3, SSR2, SSR4, SYTL1, TAGLN2, TIMP1, TKT, TMEM205, TMEM229A, TMEM97, TNS4, TP53, TP63, TPI1, TPT1, TRIM29, TUBA1A, TUBB, UBA52, UCHL3, UPK3BL1, UPK3BL2, VEGFA, ZFP36

Column: mmc9.xlsx-Table_S8D-Unnamed_6
Genes (165): ACTN1, ADORA2B, AGR2, AK4, AP2S1, ARL4C, ARPC2, B4GALT1, BCAT1, BCAT2, BCL7C, BOK, BRMS1, BTG1, BZW2, C1QBP, C1orf35, CALR, CAPG, CARHSP1, CAV1, CCT4, CCT7, CD109, CD2BP2, CD44, CD70, CIAO2B, CLTB, COL17A1, CRTAP, DCTPP1, DST, DTYMK, DUOX1, DUSP1, EEF1D, EEF1G, EIF3F, EIF3G, EIF3L, EIF4A1, EIF4B, EIF4EBP1, EIF6, EMP1, EMP3, ENO1, ETS2, EXOSC5, FABP5, FADS3, FERMT1, FIBP, FOSL1, FSCN1, FST, FTL, G3BP1, GAPDH, GRSF1, GZMA, H2AZ1, H3-3A, HAS3, HMOX1, HPS5, HSP90AB1, HSPB1, ID1, ID2, ID3, IER3, ISG20, ITGA6, ITGB4, ITGB5, JUNB, KRTCAP2, MCM3, MCM4, MDH2, MFGE8, MIF, MMP13, MNDA, MRPS2, MRPS34, MVB12A, NDUFA11, NELL2, NFKBIA, NME1, NOP53, NPM3, NT5C, ODC1, PCNA, PDLIM1, PERP, PFDN5, PGAM1, PLAU, PLEK2, PLP2, PNRC1, POLR2H, PPIB, PRSS23, PRXL2A, PTRH1, RACK1, RANBP1, RAP2B, RGS12, RNASEH2C, RPL11, RPL15, RPL23, RPL24, RPL27, RPL3, RPL32, RPL34, RPL35, RPL4, RPL5, RPL8, RPLP0, RPLP2, RPS11, RPS13, RPS15A, RPS16, RPS18, RPS20, RPS23, RPS9, RSL1D1, S100A2, SERPINB5, SERPINB6, SLC29A1, SLC3A2, SNRPD2, SNRPG, SRSF3, SSR2, SSR4, SYTL1, TIMP1, TKT, TMEM205, TMEM229A, TMEM97, TNS4, TP53, TP63, TPI1, TPT1, TRIM29, TUBB, UCHL3, VEGFA, ZFP36

Column: mmc9.xlsx-Table_S8E-Unnamed_4
Genes (157): ABCC5, ACER3, ACTG1, AOPEP, ARF4, ARL4A, ASCL2, ASPH, ATF3, ATF4, ATP5F1D, BACH1, BCKDHA, BHLHE40, BMP2, BTF3, BTG2, BUD23, CCND1, CCNL1, CD2BP2, CDC42EP3, CEBPD, CFI, CHCHD10, COL17A1, CRABP2, CRYL1, CTSF, CYBA, DBNDD2, DDX46, DHRS3, DLK2, DPP4, DST, DUSP6, ECRG4, EDIL3, EEF1B2, EEF1D, EFEMP1, EGFR, EGR1, EIF3E, EIF3F, EIF3I, EIF4B, EMB, EPCAM, ETS2, FAM107B, FERMT1, FGFR2, FOXA1, FOXQ1, FUS, G0S2, GADD45A, GADD45B, GLS, GSS, GUSB, HBEGF, HES1, HNRNPA2B1, HNRNPH3, HNRNPK, HSD17B11, HSP90B1, HSPA4, HSPA5, ID1, ID2, ID3, IER2, IER3, IRX3, ITGB1, ITM2C, JUN, JUNB, KCNN4, KITLG, KLF6, LDOC1, LRPAP1, LUZP1, MBIP, MEGF6, MGST1, MKRN1, MPZL2, MTCH1, MVB12A, MYL12B, NAA20, NBL1, NCOA4, NDFIP1, NEDD9, NOP53, NPC2, NT5C, PAFAH1B1, PAQR5, PAWR, PDGFA, PDIA3, PDIA6, PDK4, PDLIM1, PIK3R1, PLCD3, PLP2, PNISR, PNN, PPARG, PRDX3, PRXL2A, PYCR2, RAB13, RACK1, RARG, RBM39, RNF125, RPL11, RPL14, RPL3, RPS3A, RPS4X, RPS9, RSRP1, S100A10, SCAND1, SERTAD1, SKIL, SLC38A1, SRSF5, SYNE2, TACSTD2, TALDO1, TGFBI, TMEM106B, TMEM229A, TNS4, TP63, TSC22D3, TTC3, TUT4, TXNIP, UBE2H, UQCRC1, VEGFB, ZBTB16, ZFP36, ZRANB2

Column: mmc9.xlsx-Table_S8E-Unnamed_6
Genes (140): ABCC5, ACER3, ACTG1, AOPEP, ARF4, ARL4A, ASCL2, ASPH, ATF3, ATF4, ATP5F1D, BACH1, BHLHE40, BMP2, BTF3, BUD23, CCND1, CCNL1, CD2BP2, CDC42EP3, CEBPD, COL17A1, CRABP2, CRYL1, CTSF, CYBA, DBNDD2, DDX46, DHRS3, DLK2, DPP4, DST, DUSP6, ECRG4, EDIL3, EEF1D, EFEMP1, EGFR, EGR1, EIF3E, EIF3F, EIF4B, EMB, EPCAM, ETS2, FERMT1, FGFR2, FOXA1, FOXQ1, FTL, FUS, G0S2, GADD45A, GADD45B, GLS, GSS, GUSB, HBEGF, HES1, HNRNPH3, HNRNPK, HSD17B11, HSP90B1, HSPA4, HSPA5, ID1, ID2, ID3, IER3, IRX3, ITGB1, ITM2C, JUNB, KCNN4, KITLG, KLF6, LRPAP1, LUZP1, MBIP, MEGF6, MGST1, MKRN1, MPZL2, MTCH1, MVB12A, NAA20, NCOA4, NDFIP1, NEDD9, NOP53, NPC2, NT5C, PAFAH1B1, PAQR5, PAWR, PDGFA, PDIA3, PDIA6, PDK4, PDLIM1, PIK3R1, PLCD3, PLP2, PNISR, PNN, PPARG, PRDX3, PRXL2A, RACK1, RARG, RBM39, RNF125, RPL11, RPL3, RPL5, RPLP0, RPS9, RSRP1, S100A10, SCAND1, SERTAD1, SKIL, SRSF5, SYNE2, TACSTD2, TALDO1, TGFBI, TMEM106B, TMEM229A, TNS4, TP63, TSC22D3, TTC3, TUT4, TXNIP, UBE2H, UQCRC1, ZBTB16, ZFP36, ZRANB2

Column: mmc9.xlsx-Table_S8F-Unnamed_4
Genes (407): ABCD3, ACADSB, ACER2, ACO1, ACP3, ADAMTS13, ADD3, ADGRF1, AHNAK, AHR, AIG1, AKAP9, ALCAM, ALDH1A1, ANKIB1, ANO6, ANP32E, ANXA3, ANXA9, AP1S3, API5, APLP2, APOL1, APOL2, APOL3, APOL4, ARHGAP5, ARHGEF12, ARRDC3, ATF3, ATOX1, ATP10B, ATP13A2, ATP2A1, ATP5MG, ATP5MGL, ATP5MJ, ATP6V1A, ATP6V1B1, ATP7A, ATRX, B3GALNT1, B4GALT4, BCAS1, BGN, BOLA2, BOLA2B, BRD9, BTG3, C19orf33, CA13, CAP1, CAPN2, CAPN5, CASP7, CAST, CCDC141, CCDC186, CCDC68, CCND1, CD164, CD46, CD47, CD59, CD74, CDADC1, CDH1, CDKN2B, CDS1, CEACAM1, CEACAM3, CEACAM5, CEACAM6, CEACAM7, CEACAM8, CERT1, CFB, CFI, CGNL1, CHCHD7, CHD9, CHMP3, CHMP5, CLCN3, CLINT1, CLU, CMPK1, COX6B1, COX7A1, COXFA4, CPEB4, CPT1A, CRABP2, CREB3L2, CRIM1, CRYBG1, CTNNA1, CTSS, CX3CL1, CXADR, CYB5R3, CYP1B1, DAAM1, DBNDD2, DCBLD2, DDX17, DDX3X, DDX60, DEGS2, DIAPH1, DKK1, DPM3, DYNC1I2, ECRG4, EDN1, EFHD2, EFNB2, EGF, EHMT1, ELF3, ELOVL6, EMC6, ENPP3, ENPP4, ENPP5, EPB41, EPB41L1, EPCAM, ERBB2, ERLEC1, FA2H, FAM107B, FAM3D, FBXO34, FCHO2, FFAR4, FLRT3, FNBP1L, FNDC3A, FOXA1, FUCA1, FYTTD1, GABARAPL1, GABARAPL2, GALNT12, GATA3, GCC2, GCLM, GCOM1, GFPT1, GKN1, GLCE, GLIPR2, GOLGA4, GOLGB1, GOLM1, GOLM2, GOLPH3L, GPD1L, GRN, H2AC18, HCLS1, HNRNPA2B1, HOMER1, HOOK1, HS3ST1, HS6ST1, IDH1, IFI44, IFNE, IFNGR1, IL10RB, IQGAP1, IQGAP2, IRF2, ITGAV, ITGB6, ITM2A, JUND, KIF13B, KRT10, KRT8, LAD1, LAMC2, LAP3, LASP1, LHFPL2, LRBA, LRRFIP1, LTF, LURAP1L, LYN, LYPD2, MACC1, MAL, MAML2, MAPK3, MBTPS1, MDFIC, MDK, MDM2, MGAT4A, MGST3, MKRN1, MLEC, MLPH, MMP15, MMP7, MOB1A, MOB3B, MPZL2, MSL3, MTMR6, MUC1, MUC5B, MYL12B, MYO5C, MYO6, MYOF, MYZAP, NAALADL2, NAGA, NCKAP1, NCOA7, NDUFA1, NDUFA3, NDUFB2, NDUFC1, NEBL, NECTIN2, NEK10, NFE2L1, NHSL3, NMT1, NOTCH2, NRIP1, NT5C3A, NUB1, NUCB1, NUCB2, NUMB, OCLN, OPTN, PADI1, PAK2, PCMTD1, PDCD10, PDLIM5, PDXDC1, PDZK1IP1, PGCKA1, PGM2, PHYHIPL, PIK3CB, PLAAT3, PLCE1, PLCH1, PLPP2, PLXDC2, POLR2F, PPARG, PPFIBP2, PPM1K, PPP1R2, PPP1R2B, PPP2R3A, PPP3CA, PPP4R4, PRKCI, PRP4K, PRR5L, PSG1, PSG11, PSG2, PSG3, PSG4, PSG5, PSG6, PSG7, PSG8, PSG9, PSMA2, PTBP3, PTGER4, PTGS2, PTN, RAB11A, RAB11FIP1, RAB27B, RAB5A, RABGAP1L, RAC2, RALBP1, RALGAPA2, RAP1A, RBM27, RBM39, RBM47, RELL1, RFK, RHOB, RNASE4, RNF103, RNF103-CHMP3, RNF144B, RNF19A, RNPC3, ROMO1, RPS27L, S100A4, S100A6, SAMD9L, SAT1, SCNN1A, SCP2, SDC4, SDCBP, SEC62, SELENBP1, SELENOS, SEMA3C, SEPTIN8, SGSM3, SH3GLB1, SHISA5, SIDT1, SLC12A2, SLC25A13, SLC28A3, SLC35A3, SLC44A4, SMIM14, SORBS2, SPARC, SPINK1, SPINT2, SPP1, SPTAN1, SPTBN1, SPTLC2, SRRM2, ST14, ST6GALNAC1, STAT3, STX7, STYK1, SULT2B1, SYF2, SYNE2, SYT16, SYTL2, TAB2, TBC1D1, TDG, TES, TFF2, TFF3, TIMM13, TJP1, TJP2, TM4SF1, TM9SF2, TMBIM6, TMCO1, TMEM14C, TMEM181, TMEM59, TMOD3, TMPRSS11D, TNFRSF11A, TNFRSF19, TOP1, TPM1, TPR, TRAF6, TREX2, TRIB2, TSC22D1, TTF1, TUBB2B, TUBB4A, TUT4, TXNIP, UBE2V2, UGGT1, UPK1A, UPK1B, UPK3A, UQCR10, UQCRB, UQCRQ, USP15, USP22, UTRN, VCL, VMP1, VPS26A, VSIG2, VTCN1, WSB1, WWTR1, YME1L1, YPEL3, ZDHHC5, ZFAND5, ZMAT3, ZNF750

Column: mmc9.xlsx-Table_S8F-Unnamed_6
Genes (329): ABCD3, ACADSB, ACER2, ACO1, ACP3, ADAMTS13, ADD3, ADGRF1, AHR, AIG1, AKAP9, ALCAM, ALDH1A1, ANKIB1, ANO6, ANP32E, ANXA9, AP1S3, API5, APLP2, ARHGAP5, ARHGEF12, ARRDC3, ATF3, ATP10B, ATP13A2, ATP2A1, ATP6V1A, ATP6V1B1, ATP7A, ATRX, B3GALNT1, B4GALT4, BCAS1, BGN, BRD9, BTG3, CA13, CAP1, CAPN2, CAPN5, CASP7, CAST, CCDC141, CCDC186, CCDC68, CCND1, CCND2, CD164, CD47, CDADC1, CDH1, CDKN2B, CDS1, CERT1, CGNL1, CHD9, CHMP3, CHMP5, CLCN3, CLINT1, CLU, CMPK1, COX7A1, COXFA4, CPEB4, CPT1A, CRABP2, CREB3L2, CRIM1, CRYBG1, CTNNA1, CTSS, CYB5R3, CYP1B1, DAAM1, DBNDD2, DCBLD2, DDX17, DDX3X, DDX60, DEGS2, DIAPH1, DKK1, DYNC1I2, ECRG4, EDN1, EFNB2, EGF, EHMT1, ELF3, ELOVL6, ENPP3, ENPP4, ENPP5, EPB41, EPCAM, ERBB2, ERLEC1, FA2H, FBXO34, FCHO2, FFAR4, FLRT3, FNBP1L, FNDC3A, FOXA1, FUCA1, FYTTD1, GABARAPL1, GABARAPL2, GALNT12, GATA3, GCC2, GCLM, GFPT1, GKN1, GLCE, GLIPR2, GOLGA4, GOLGB1, GOLM1, GOLM2, GOLPH3L, GRN, HCLS1, HOMER1, HS3ST1, HS6ST1, IDH1, IFI44, IFNE, IFNGR1, IL10RB, IQGAP1, IQGAP2, IRF2, ITGAV, ITGB6, ITM2A, KRT10, KRT8, LAD1, LAMC2, LAP3, LASP1, LHFPL2, LRBA, LTF, LURAP1L, LYN, MACC1, MAL, MAML2, MAPK3, MBTPS1, MDFIC, MDK, MDM2, MGAT4A, MGST3, MKRN1, MLPH, MMP15, MMP7, MOB1A, MOB3B, MPZL2, MSL3, MTMR6, MYO5C, MYO6, MYOF, NAALADL2, NAGA, NCKAP1, NCOA7, NDUFA1, NDUFB2, NEBL, NEK10, NFE2L1, NHSL3, NMT1, NOTCH2, NRIP1, NT5C3A, NUB1, NUCB1, NUMB, OCLN, OPTN, PADI1, PAK2, PCMTD1, PDCD10, PDLIM5, PDXDC1, PGCKA1, PGM2, PHYHIPL, PIK3CB, PLAAT3, PLCE1, PLCH1, PLPP2, PLXDC2, POLR2F, PPARG, PPFIBP2, PPM1K, PPP2R3A, PPP3CA, PPP4R4, PRKCI, PRP4K, PRR5L, PTBP3, PTGER4, PTGS2, PTN, RAB11A, RAB27B, RAB5A, RABGAP1L, RAC2, RALBP1, RALGAPA2, RAP1A, RBM39, RBM47, RELL1, RFK, RHOB, RNASE4, RNF103, RNF144B, RNF19A, RNPC3, ROMO1, RPS27L, S100A4, S100A6, SAT1, SCNN1A, SDCBP, SEC62, SELENBP1, SELENOS, SEMA3C, SEPTIN8, SGSM3, SH3GLB1, SHISA5, SIDT1, SLC12A2, SLC25A13, SLC28A3, SLC35A3, SLC44A4, SLC6A14, SMIM14, SORBS2, SPARC, SPINK1, SPINT2, SPP1, SPTAN1, SPTBN1, SPTLC2, SRRM2, ST14, ST6GALNAC1, STAT3, STX7, STYK1, SULT2B1, SYF2, SYNE2, SYT16, TAB2, TBC1D1, TDG, TES, TFF2, TFF3, TJP1, TM4SF1, TM9SF2, TMBIM6, TMCO1, TMEM181, TMEM59, TMOD3, TMPRSS11D, TNFRSF11A, TNFRSF19, TOP1, TPM1, TPR, TRAF6, TREX2, TRIB2, TSC22D1, TUBB2B, TUBB4A, TUT4, TXNIP, UBE2V2, UGGT1, UPK1A, UPK1B, UPK3A, UQCR10, UQCRQ, USP15, USP22, UTRN, VCL, VMP1, VPS26A, VSIG2, VTCN1, WSB1, WWTR1, YPEL3, ZDHHC5, ZFAND5, ZMAT3

Column: mmc9.xlsx-Table_S8G-Table_S8G_DEG_in_WT_and_CF_ductal_subpopulations_The_table_shows_Z-scores_of_DEGs_in_ductal_subpopulations_identified_in_WT_and_CF_PDEs
Genes (33): ACER2, ATP1B1, CALD1, CEBPD, CLU, CRABP2, DBNDD2, FABP5, FN1, G0S2, GLRX, GPX2, GUCA2A, HSPB1, ID1, IFI6, IGFBP3, JUNB, KRT5, LY6D, MMP7, NRN1, PLAC8, PLEKHS1, S100A9, SELENOP, SERPINE1, SPINK1, TAGLN, TFF2, TGFBI, UPK1A, WFDC2
